Gene lists read by software from the paper's tables and supplementary files (Rummagene). Names were converted to human gene symbols, whatever the organism studied; row order is not kept.

Genes (9): BAX BIRC5 CCNE1 CDKN1B CXCL8 FGF2 MAPK14 TNFRSF10B TNFRSF1A
Column: bcr918.nxml--Gene_symbol
Caption: pathway genes, growth factors and receptors, and genes involved in angiogenesis. There was a **2**  Gene expression differences in docetaxel-resistant breast cancer cellsErbb2IL8FGF2BIRC5MAPK14TNFRSF1ABAXCCNE1TNFRSF10BCDKN1B

Paper: PMC549179
